Paper: PMC10215725
Gene lists read by software from the paper's tables and supplementary files (Rummagene). Names were converted to human gene symbols, whatever the organism studied; row order is not kept.

Column: biomedicines-11-01334.nxml--Gene
Genes (15): ASB1, HOXB6, BDNF, PTPN6, CRHR1, CYP4F11, PARP1, PABPC1, KCNJ15, KLK8, FMR1, TXNIP, TRIM13, SFRP2, NCR3
